Source: Rummagene, which extracts columns of genes from supplementary tables. Genes are given as human symbols even where the study used another organism, and not in the table's order.

Genes (130): ABHD16B, ACLY, ACSF3, AFDN, AGRP, AMDHD2, ARRDC3, ATF2, ATOH8, ATP4A, B3GNT8, B4GALT1, BAHD1, BCAR1, C5orf34, CACNA1C, CCNF, CD82, CDAN1, CDC123, CDH13, CHD2, CKS2, CLSTN3, CTNNA3, CYP46A1, DCTN1, DLX6, DNM1, DNM2, DPH5, EEF1AKMT1, ELOVL5, EMX2, ERICH6, EYA4, FAM178B, FETUB, FMNL1, FRAT2, FSIP2, GIPR, GOLGA8B, GOSR2, GREB1L, GRID1, HDAC4, HDHD2, HIPK1, HOXA6, IQCK, KANSL1, KCNQ5, KIAA0930, KIF27, KLK1, LCN6, LILRA1, LMLN, LRMDA, LRP8, LRRC75A, LRTM3, MAGEA12, MCF2L, MEF2C, MICAL2, MIIP, MMP25, MRGPRF, MSI2, NCOR2, NFIA, NINJ2, NSMF, OAZ2, OPLAH, PATZ1, PCDHAC2, PGM5, PI15, PIAS2, PKD1, PKNOX2, PLEKHJ1, PLEKHM2, PODN, POPDC3, PPP1R16A, PRKDC, PSMD7, PTPRK, PYCR2, RAB11FIP5, RAB30, REV1, REV3L, RNF126, RPS19, RTP1, RUVBL2, SEC62, SLC22A23, SLC26A4, SLC3A2, SMC1A, SPACA6, SYVN1, TAB2, TCP1, THSD4, TMA7, TMEM106C, TMPO, TMPRSS4, TRAPPC8, TRPV2, TTC28, TTN, UBFD1, ULK2, UVRAG, WDR46, WDR77, ZC3H12A, ZNF213, ZNF232, ZNF555, ZNF561, ZNF566
Column: JCMM-22-3605-s005.xlsx-Sheet1-Associated_gene
Caption: lncRNAs were down‐regulated (Figure 1). The detailed lncRNA microarray data are shown in Table **S3**  Click here for additional data file

Paper: PMC6010868
